Gene lists read by software from the paper's tables and supplementary files (Rummagene). Names were converted to human gene symbols, whatever the organism studied; row order is not kept.

Genes (24): CBL EGFR EPHA2 EPS8 ERBB2 ERBB3 GAB1 GAB2 GRB2 GRB7 INSIG2 ITGB4 JUP LYN MAPK14 PLCG1 PPP2R5A PRKRA PTPN11 RASAL2 SH3GL1 SHCBP1 SOS1 SRC
Column: 41467_2021_23053_MOESM4_ESM.xlsx-Figure_1b-Figure_1b

Genes (21): CBL EGFR EPHA2 EPS8 ERBB3 GAB1 GAB2 GRB7 INSIG2 ITGB4 JUP LYN MAPK14 PLCG1 PPP2R5A PRKRA PTPN11 RASAL2 SH3GL1 SHCBP1 SOS1
Column: 41467_2021_23053_MOESM4_ESM.xlsx-Figure_1c-Figure_1c_left

Genes (28): ABL1 ABL2 AXL CBL DDR1 EGFR EPHA2 EPS8 ERBB2 ERBB3 GAB1 GAB2 GRB7 HNF1B INSIG2 ITGB4 JUP LYN MAPK14 PIK3R1 PLCG1 PPP2R5A PRKRA PTPN11 RASAL2 SH3GL1 SHCBP1 SOS1
Column: 41467_2021_23053_MOESM4_ESM.xlsx-Figure_1d-Figure_1d

Genes (634): ABHD11 ABHD17C ABRACL ACSL5 ADAMDEC1 ADGRE2 ADORA2B AGMAT AGRN AGT AHCY AJUBA AMMECR1 ANLN ANP32E ANPEP ANXA13 ANXA2 ANXA4 ANXA8 ANXA8L1 ANXA9 APOC1 APOC2 APOC4 APOE AREG ARHGAP11A ARL5B ARPC1B ARSL ASCL2 ASF1B ASPM ASS1 ATAD2 ATP11A ATP1B3 ATP2A2 AURKA AURKB AVL9 B3GNT5 BAMBI BCL11B BCL2A1 BID BIK BIRC5 BLM BMAL2 BMP8A BORA BRCA1 BRCA2 BRI3BP BUB1 BUB1B BYSL C1GALT1 C2 CALML4 CAPG CASK CBLC CCDC34 CCL15 CCL18 CCL20 CCL4L1 CCL4L2 CCNA2 CCNB1 CCNB2 CCNE1 CCNE2 CCNF CCRL2 CCT5 CD24 CD55 CD68 CD86 CDC20 CDC25A CDC25B CDC25C CDC45 CDC6 CDC7 CDCA2 CDCA3 CDCA5 CDCA7 CDCA8 CDH17 CDH3 CDK1 CDKN2A CDKN2B CDKN3 CDS1 CDX1 CDX2 CEACAM1 CEACAM5 CEACAM6 CEACAM7 CEBPA CEMIP2 CENPA CENPE CENPF CENPH CENPK CENPL CENPM CENPN CENPU CENPW CEP43 CEP55 CFB CHEK1 CHEK2 CHMP4C CKAP2 CKLF CKLF-CMTM1 CKS1B CKS2 CLDN1 CLDN3 CLDN4 CLDN7 COL1A1 COL1A2 COL3A1 COL5A2 COL7A1 CORO2A COXFA4L3 CPXM1 CRIP1 CRYBG2 CST1 CTHRC1 CTLA4 CTSB CTSC CTSS CTSV CXCL1 CXCL10 CXCL16 CXCL2 CXCL3 CXCL8 CXCL9 CXCR4 CYBA CYP2J2 CYRIB DBF4 DCAF13 DDC DDIAS DDR1 DDX39A DENND1A DEPDC1 DEPDC1B DHFR DKC1 DLGAP5 DMBT1 DNA2 DPP4 DSCC1 DSG2 DSN1 DSP DTL E2F3 E2F7 ECT2 EFNA4 EHF ELF3 EML4 ENC1 EPB41L4B EPB41L5 EPCAM EPHA1 EPHA2 EPHB2 EPSTI1 ERCC6L ERO1A ESCO2 ESM1 ESPL1 ESRP1 ETV4 EXO1 EZH2 F11R FAM111B FAM199X FANCD2 FANCI FAR2 FBXO5 FCGR1A FCGR2A FCGR3A FCGR3B FEN1 FERMT1 FIGNL1 FNDC1 FOXC1 FOXM1 FUT3 FXYD5 GABBR1 GBP5 GCH1 GDF15 GEN1 GGCT GGH GINS1 GINS2 GINS4 GJB2 GK GLA GMFB GOLT1A GPR160 GPRC5A GRHL1 GTSE1 H2AX HAUS6 HDGF HELLS HENMT1 HJURP HK2 HKDC1 HLA-C HM13 HMGA1 HMGB3 HMMR HMOX1 HOOK1 HOXA10 HOXB7 HOXB9 HOXC6 HPSE HSPH1 HTATIP2 IDO1 IER5 IFI30 IFI6 IFITM1 IGF2BP3 IGSF6 IL17RB IL18 IL22RA1 IL32 INAVA INHBA IQGAP3 IRAK1 IRF6 ISG15 ITGA2 JPT1 JUP KCNK1 KDELR3 KIF11 KIF14 KIF15 KIF18A KIF20A KIF20B KIF23 KIF2C KIF4A KIF4B KIFC1 KLF5 KLHL7 KLK1 KLK10 KLK6 KLK7 KLK8 KNL1 KNSTRN KNTC1 KPNA2 KRT15 KRT17 KRT18 KRT7 KRT8 LACTB2 LAMB3 LAMC2 LAMP3 LAPTM5 LEF1 LGALS4 LIF LILRB4 LIPG LLGL2 LMNB1 LMNB2 LMO7 LOX LPGAT1 LRP8 LSR LY6E LY75 LYN MACC1 MAD2L1 MAL2 MAP7 MAPK13 MARVELD3 MASTL MCM10 MCM2 MCM4 MCM8 MDK MELK MEST MET MISP MKI67 MMP1 MMP11 MMP7 MMP9 MMS22L MND1 MOCOS MREG MROH1 MSH2 MSLN MSR1 MSX2 MTFR2 MTHFD1L MTHFD2 MUC13 MUC17 MUC20 MXRA5 MYB MYO5B MZT1 NABP1 NCAPG NCAPG2 NCAPH NCOA7 NDC1 NDC80 NDFIP2 NEB NECTIN4 NEK2 NEK6 NFE2L3 NIP7 NME1 NME1-NME2 NME2 NMU NPM1 NUF2 NUSAP1 OAS1 OAS3 OIP5 OLFML2B OLR1 ONECUT2 ORC6 OSBPL3 OVOL1 P3H4 PABPC1L PACC1 PAICS PANK3 PAPSS2 PARPBP PBK PCDH1 PCIF1 PCLAF PCNA PCSK9 PDSS1 PDX1 PDZD8 PDZK1IP1 PERP PGS1 PHF19 PHLDA2 PI3 PIGW PIK3AP1 PIMREG PKDCC PKP3 PLA2G7 PLAU PLAUR PLBD1 PLEK2 PLEKHG4 PLK4 PLPP2 PLSCR1 PMAIP1 PMEPA1 POLE2 POLQ PON2 PPP1R1B PRC1 PRELID3B PRKCZ PRPF4 PRR11 PRR5L PRSS3 PSAT1 PTBP3 PTK7 PTPN3 PTTG1 PYCARD QPCT RAB11FIP4 RAB25 RAB3GAP2 RAB3IP RAB5IF RACGAP1 RAD51AP1 RAET1G RAET1L RARRES1 RASAL2 RCC1 RCC2 RFC3 RGPD1 RGPD2 RGPD3 RHPN2 RMI2 RNASEH2A RNF43 RPP25 RPS14 RPS27A RPS6KA1 RRM2 RSKR RUBCNL RUMY1 RUMY2 RUMY4 RUNX1 S100A10 S100A11 S100A14 S100A16 S100A9 SAA1 SAA2 SAA2-SAA4 SACK1B SACK1H SAPCD2 SDC1 SDS SELENOI SELL SEMA5A SERINC2 SERPINA1 SERPINB5 SERPINE1 SERPINH1 SFN SFTA2 SGO2 SGPP2 SH3KBP1 SHCBP1 SHMT2 SINHCAF SKA1 SKA3 SKIL SKP2 SLC12A8 SLC16A3 SLC27A2 SLC2A1 SLC35A2 SLC35F6 SLC39A10 SLC39A8 SLC5A6 SLC6A14 SLC7A1 SLC7A7 SLCO4A1 SMC2 SMC4 SNRPB SNX10 SNX5 SOX4 SOX9 SPAG5 SPARC SPC24 SPIN4 SPINT1 SPINT2 SPP1 SQLE SRD5A1 SRPX2 ST14 STEAP1 STEAP1B STIL STMN1 SULF1 SUSD1 TACC3 TACSTD2 TAP1 TBC1D2 TDO2 TDP1 TFAP2A TFDP1 TFEC TFF3 TFRC THY1 TIGAR TIMELESS TIMP1 TK1 TLCD1 TMEM139 TMEM158 TMEM33 TMEM45B TMEM65 TMEM87B TMPRSS4 TMT1B TNFAIP3 TNFRSF10A TNFRSF11A TNFRSF11B TNFRSF12A TNFRSF25 TNFSF13B TOMM34 TOP2A TPX2 TRABD2A TREM2 TRIB3 TRIM14 TRIM15 TRIM29 TRIM31 TRIP13 TRMT6 TROAP TSPAN13 TTF2 TTK TUBA1C TYMS UBD UBE2C UBE2S UBE2T UHRF1 ULBP2 UPP1 USP43 VAV2 VDR WDHD1 WNT5A WRAP53 ZC3H12D ZC3HAV1 ZDHHC9 ZNF367 ZWILCH ZWINT
Column: 41467_2021_23053_MOESM4_ESM.xlsx-Figure_1d-Unnamed_2

Paper: PMC8121856
